Paper: PMC11574190
Gene lists read by software from the paper's tables and supplementary files (Rummagene). Names were converted to human gene symbols, whatever the organism studied; row order is not kept.

Column: 44318_2024_213_MOESM4_ESM.xlsx-S3_vs_S0-Dataset_EV2_a_Differentially_methylated_and_differentially_expressed_transcripts_at_S3_vs_S0_FDR_0_1_and_FC_2_or_FC_-2
Genes (12): ASXL1, FILIP1L, FOXA1, FOXA2, GATA4, GATA6, HNF1B, HNF4A, IHH, PLCE1, RARB, TBX3

Column: 44318_2024_213_MOESM4_ESM.xlsx-S4_vs_S3-Dataset_EV2_b_Differentially_methylated_and_differentially_expressed_transcripts_at_S4_vs_S3_FDR_0_1_and_FC_2_or_FC_-2
Genes (64): ABL1, ACADVL, AHNAK, APBA2, APC2, APLP2, APOB, ARHGAP32, ARHGAP35, ARSA, ASXL1, BNIP3, BRD9, CEP89, CHMP1A, CLPTM1, CSNK1D, EXOC3, FILIP1L, FLRT3, FOXA1, FOXA2, GATA4, GATA6, GCNT3, GNPAT, GOLGA8A, GOLGA8B, HNF1B, HNF4A, IHH, IRS1, KDM2A, KMT2E, LAMA1, LBH, LRP2, MNX1, NR2F1, NSD2, NUMA1, PDX1, PGCKA1, PILRB, PLCE1, PRMT2IP, RAPGEF2, RARB, RSPO3, SCD5, SDC3, SLC40A1, TBX3, TCF3, TMEM132C, TMEM185A, TRO, TUBGCP6, UBE2J1, ZFHX3, ZFP41, ZNF408, ZNF436, ZNF668

Column: 44318_2024_213_MOESM4_ESM.xlsx-S4_vs_S3-Unnamed_1
Genes (17): AKAP12, ARHGEF10, BEND3, CNOT1, CTR9, ENO2, EPRS1, ERAL1, LIN28A, METTL16, PODXL, RAC1, ROBO1, RRM1, RRP9, USP46, XPO7

Column: 44318_2024_213_MOESM4_ESM.xlsx-S4_vs_S3-Unnamed_2
Genes (86): ABCD1, AFP, AKAP13, ANKS1A, ARMCX3, ASB6, ATXN7L3, ATXN7L3B, C1RL, C2orf72, CABLES2, CCNL2, CD276, CDK19, CUL7, CYB5D2, DMWD, DUSP3, ECE1, EFNB2, EFS, ELF1, ENTPD4, EVC, F7, FAM168A, FBXL19, FOXP4, GOLGA1, GPX7, HID1, HILPDA, INSIG2, KIAA0232, KMT2D, LAMB1, LGALS8, MAGED2, MAVS, MEX3A, MGAT5, MTMR4, MYPOP, NAA40, NPIPA1, PARM1, PLCG1, PTPRF, PTTG1IP, RANBP10, RBM6, RELA, REPIN1, RER1, RFNG, RIC8A, RNF40, SLC2A14, SLC35B3, SLC35E2B, SMO, SOCS3, SSH2, ST3GAL1, SULT1A4, SZRD1, TAF1C, TLN1, TMEM132A, TP53I3, TRO, TTYH3, TYK2, ULK1, VEZF1, VHL, VMA12, VTN, WDR24, WDR73, ZFP36L2, ZNF48, ZNF518B, ZNF552, ZNF664, ZNF704

Column: 44318_2024_213_MOESM4_ESM.xlsx-S4_vs_S3-Unnamed_3
Genes (147): ADAMTS8, AHCY, AKIRIN1, APH1B, APOBEC3C, ARL5B, ARPP19, ASF1A, ATF7IP, AUNIP, BCCIP, BRWD1, BTF3, C11orf98, CAPRIN1, CARD11, CASC3, CASP3, CCNF, CCT7, CDC50A, CHCHD1, CHML, CKAP5, CLIC4, CLSPN, COIL, CREBL2, CSE1L, CTR9, DCAF16, DDX21, DESI2, DFFA, DHFR, DKC1, EARS2, EFL1, EIF4A1, EIF5B, ELOVL6, EMG1, ERCC2, ESRP1, FLVCR1, GDI2, GGCT, GNPNAT1, HIP1, HNRNPA1, HSPD1, HTRA1, IMMT, KDM4A, KIF1A, KIF2A, KLF9, KLHL23, KPNA2, KPNB1, LARS1, LIG3, M6PR, MAGEE1, MASTL, MAT2A, MATR3, MCEE, MCM3, METTL16, MIS18BP1, MRPL34, MRPL44, MRPS14, MT-ND2, NAA25, NAA50, NASP, NAT10, NECTIN1, NUDC, NUSAP1, OGA, PDPN, PELP1, PGRMC1, PLCL2, PNN, PPIG, PRKX, PRMT5, PRPF8, PSMB3, PSMB4, PSMD7, PSRC1, PTAR1, PTER, PWWP2A, QSER1, RAI14, RB1CC1, RBPMS, RHNO1, RHOQ, RPL17-C18orf32, RPL37, RPL41, SCD, SCNN1A, SET, SETD5, SF3A3, SFN, SINHCAF, SKA3, SLC25A5, SMARCC1, SMS, SP4, SRP9, STARD4, TCF7L1, THUMPD1, TMEM167A, TMEM52, TOMM22, TOP2A, TRMT5, TTK, TXLNG, UBE2G1, UBE2K, UIMC1, WDFY1, XRCC6, YWHAQ, ZNF106, ZNF217, ZNF24, ZNF253, ZNF302, ZNF354A, ZNF525, ZNF766, ZNF770, ZNF85

Column: 44318_2024_213_MOESM4_ESM.xlsx-S6_vs_S4-Dataset_EV2_c_Differentially_methylated_and_differentially_expressed_transcripts_at_S6_vs_S4_FDR_0_1_and_FC_2_or_FC_-2
Genes (89): ACADVL, ADGRF4, AHNAK, APBA2, APC2, APLP2, APOB, ARHGAP35, ARHGAP39, ARHGEF17, ARNT2, ARSA, ASXL1, ATP1B1, B4GALNT3, BIVM-ERCC5, BNIP3, CHMP1A, COG1, COL4A6, COLGALT1, CSNK1D, CYBC1, DYNC2I2, ENO1, ERCC5, FILIP1L, FLRT3, FNDC3A, FOXA1, FOXA2, FREM2, GATA6, GCNT3, GOLGA8A, GOLGA8B, GPC6, HABP2, HMGCS2, HNF1A, HNF1B, HNF4A, HRAS, IHH, IRS1, KMT2E, KRT19, LAMA1, LRP2, MAP4K4, MNX1, MTG1, NR2F1, NUMA1, PCNT, PDX1, PGCKA1, PILRB, PLCE1, POMGNT2, POU3F2, POU4F1, PRRC2B, RARB, RGS12, RSPO3, RTN2, SCD5, SCUBE1, SLC40A1, SMUG1, SOX1, SPPL2B, TBX3, TGFB3, TMEM132C, TMEM185A, TMEM259, TP53BP1, TRIO, TRO, TUBGCP6, ZBTB17, ZFHX3, ZFP41, ZNF503, ZNF629, ZNF646, ZNF668

Column: 44318_2024_213_MOESM4_ESM.xlsx-S6_vs_S4-Unnamed_1
Genes (46): AASS, AGTPBP1, AKAP12, ANKRD10, ANP32E, ARHGEF10, ARID3B, CDHR1, COPG2, CSNK2A2, CWF19L1, ERAL1, FBXL5, GCDH, GSKIP, HNRNPA1, LAPTM4B, LIN28A, LSM14A, MACF1, MAPK6, METTL16, MRPL27, MRPS21, MTF2, MYBBP1A, NR6A1, PASK, PCNX2, PDZD4, PLRG1, PODXL, PPP6R3, PRKDC, PTMA, RAC1, RRM1, RRP9, SF3B3, SLC41A1, SMC5, SUGP2, TNRC6A, TXNRD1, USP14, YWHAE

Column: 44318_2024_213_MOESM4_ESM.xlsx-S6_vs_S4-Unnamed_2
Genes (138): ABCD1, AFP, AMOTL1, AMOTL2, ANKS1A, ARF6, ARL10, ARMCX3, ARRDC3, ASB6, ASXL1, B4GAT1, BCAM, BPNT2, BTG2, C1RL, C2orf72, C5orf15, CABLES2, CCDC71, CCND1, CCNL2, CD276, CDKN2AIP, CERK, CHGA, CRAMP1, CTNNBIP1, CUL7, DAP, DDIT3, DDIT4, DMWD, DOLK, DSP, DUSP3, ECE1, EFS, ENTPD4, ESYT1, EVC, F7, FAM168A, FAM168B, FBXL19, FOXP4, GATA4, GATAD2B, GCNT1, GPX7, H1-0, HID1, HILPDA, ID2, IGF2, INSIG2, KIAA0232, KLF13, KMT2D, KMT2E, LAMB1, LAMC1, LGALS8, MAGED2, MAVS, MTSS2, NBPF15, NCOA6, NEO1, NFKBIA, NHSL1, NUMA1, ONECUT2, P4HB, PARM1, PCDHGA10, PCDHGB7, PEF1, PEX6, PLK2, POFUT4, PRRC2B, PTN, PTPRF, PTTG1IP, RAI1, RANBP10, RAPGEF1, RELA, RER1, RFLNA, RFNG, RHOU, RIC8A, RNF40, RTL10, SFN, SGSM2, SLC35B3, SLC35E2B, SLC39A7, SLC46A1, SMO, SNX1, ST3GAL1, SULT1A4, SYDE1, SZRD1, TAGLN2, TES, TLN1, TMED9, TMEM132A, TNFRSF10B, TP53I3, TRMT2A, TRO, TSPAN18, TTYH3, TWIST1, TYK2, ULK1, VEZF1, VHL, VTN, WDR24, WDR73, YAP1, ZBTB4, ZFP36L2, ZNF292, ZNF511-PRAP1, ZNF518B, ZNF592, ZNF629, ZNF664, ZNF704, ZNF83

Column: 44318_2024_213_MOESM4_ESM.xlsx-S6_vs_S4-Unnamed_3
Genes (234): ACACA, AHCTF1, AHCY, AKIRIN1, APH1B, ARID3B, ARMC1, ARMCX2, ASF1A, ASNSD1, ASPM, ATF7IP, ATP1B3, AUNIP, BCAS2, BCCIP, BYSL, C11orf98, C21orf91, C2orf69, C6orf132, CAPRIN1, CAPZB, CARD11, CARHSP1, CBLL1, CCNF, CCNYL1, CD24, CDH3, CENPF, CHCHD1, CHML, CKAP5, CLIC4, CLSPN, COIL, CORO2A, CPAP, CREBL2, CTR9, DCAF16, DDX21, DESI2, DFFA, DHFR, DPH5, DUSP16, EFL1, EIF4A1, EIF4B, EIF5B, ELOVL6, EMG1, ERCC2, ESF1, ESRP1, ETAA1, EXOC2, F11R, FBXO45, FEM1B, FLVCR1, FOXN3, FTSJ3, FZD7, G3BP2, GDI2, GINS4, GLO1, GNA13, GNG10, GNPNAT1, HIF1A, HIP1, HMGB3, HNRNPA1, HSD17B10, HSPA14, HSPD1, ICE1, ICMT, IPO7, ITGA6, ITGB1, IWS1, JMJD1C, KCTD14, KDM4A, KDM6A, KIF2A, KLHL23, KPNA2, KPNB1, LARS1, LIG3, LRP6, LSM1, LUC7L3, M6PR, MACF1, MASTL, MAT2A, MCEE, MCM3, MDC1, METTL16, MID1IP1, MIS18BP1, MRPL10, MRPL34, MRPL44, MRPS2, MT-ND2, MYSM1, NAA25, NAA50, NASP, NAT10, NCAPD2, NDC1, NDUFAF8, NEMP1, NLGN4X, NOM1, NOP2, NPIPA2, NR1D2, NSUN2, NUDC, NUDT15, NUFIP2, NUSAP1, OGA, PAK1, PANK3, PAPSS1, PDCD11, PDPN, PDZD4, PEDS1-UBE2V1, PELP1, PFDN2, PIP5K1A, PLCL2, PNN, PPIG, PRELID1, PRKX, PRMT5, PRP4K, PRPF8, PSMB4, PSMD7, PSRC1, PTAR1, PTER, PWWP2A, QSER1, RB1CC1, RBMX, RBPMS, RCC1, RFWD3, RHNO1, RPL17-C18orf32, RPL37, RPL41, RRM1, RUMY3, RUMY4, SART3, SCNN1A, SCO1, SEMA6A, SENP3, SET, SF3A3, SINHCAF, SLC1A5, SLC25A5, SLC30A1, SMARCC1, SMC4, SMS, SP4, SPAG5, SRFBP1, SRP9, SS18L2, TAF1D, TARS2, TBCE, THUMPD1, TIMCC, TMEM167A, TMEM52, TMPO, TOMM22, TOP2A, TRMT5, TSR1, TTC9, TUBG1, TXLNG, UBE2G1, UBE2K, UMPS, UPF2, USP32, UTP18, VSIG10, WASHC2A, XRCC6, YWHAQ, ZC3H13, ZCCHC17, ZNF100, ZNF106, ZNF14, ZNF217, ZNF24, ZNF253, ZNF302, ZNF33A, ZNF354A, ZNF43, ZNF525, ZNF561, ZNF57, ZNF714, ZNF766, ZNF770, ZNF85

Column: 44318_2024_213_MOESM4_ESM.xlsx-S4_vs_S0-Dataset_EV2_d_Differentially_methylated_and_differentially_expressed_transcripts_at_S4_vs_S0_FDR_0_1_and_FC_2_or_FC_-2
Genes (113): ADGRF4, AGAP3, AGT, AHNAK, APC2, APLP2, APOB, ARHGAP39, ARSA, ASXL1, ATP1B1, B4GALNT4, BNIP3, CDH2, CIC, CLDN2, COL4A6, CSNK1D, CTXN1, CYBC1, DCHS1, DNAJC5, DSP, ECE1, FBXO42, FILIP1L, FLRT3, FOSL2, FOXA1, FOXA2, FREM2, GATA6, GCNT3, GMPPB, GOLGA8A, GOLGA8B, GPC6, HMGCS2, HNF1A, HNF1B, HNF4A, IHH, IRF2BP1, IRS1, KRT19, LAMA1, LAMB1, LBH, LRP2, MAML3, MAP4K4, MAPKAPK2, MBD3, MMP14, MNMIP1, MNX1, MTCL2, MTG1, NBPF1, NBPF10, NBPF19, NBPF20, NBPF26, NDST1, NR2F1, NXF1, PCED1A, PDE4C, PDX1, PEG10, PGCKA1, PILRB, PLCE1, PLEC, PLOD1, PLXNB2, PRRT1B, PTPN21, PXDN, RARA, RARB, RERE, RIN2, RRBP1, RSPO3, SCD5, SCUBE1, SIK2, SLIT2, SMUG1, SPATA13, SPPL2B, SRCAP, TBX3, TET3, TMEM132C, TMEM185A, TMEM94, TNS3, TP53BP1, TRO, TSSC4, UBE2J1, VCAN, ZBTB17, ZFHX3, ZNF316, ZNF362, ZNF395, ZNF436, ZNF503, ZNF512B, ZNF703

Column: 44318_2024_213_MOESM4_ESM.xlsx-S4_vs_S0-Unnamed_1
Genes (39): AASS, ALDH1B1, ASMTL, AURKB, BEND3, BMS1, CBS, CDC123, CDHR1, COPG2, CPZ, DDX21, EIF5B, HSPD1, LIN28A, MCM6, METTL16, MKI67, MRPS21, MTF2, NCAPG, NR6A1, PASK, PCNX2, PDZD4, PODXL, PSMD1, PTMA, SALL2, SET, SF3B3, SNRPD3, TPX2, TXLNG, UBE2C, UNG, USP46, WDR4, YWHAE

Column: 44318_2024_213_MOESM4_ESM.xlsx-S4_vs_S0-Unnamed_2
Genes (111): ABCD1, ADCY6, ADGRG1, AFP, ALCAM, ANKS1A, APOA1, ARHGAP39, ARL10, ARL2BP, BACH2, BCDIN3D, BLOC1S4, C2orf72, C5orf24, CAPN2, CCNL2, CDC42EP4, CELSR1, CIC, CRB3, CREBBP, CUEDC1, DAP, DLL1, DMWD, DNAJB9, DUSP3, ECE1, EFNB2, ELF1, EPHB3, EVC, F7, FASTK, FNTB, FOXP4, FRAT1, FRMD4B, GOLGA1, GOLIM4, GPX7, GRINA, H6PD, HID1, HILPDA, HOMEZ, HSPG2, ID2, IGF2, INSIG2, ITPRID2, JCAD, KIAA1217, KLF5, LAMB1, LGALS8, LRATD1, LRP10, LRRC3, MAGEL2, MAP1A, MXRA8, NAA60, NCOA6, NCSTN, NEO1, NHSL1, NR2F2, ONECUT2, PAQR7, PARM1, PIGM, PNRC1, PTN, RAI1, RANBP10, RELA, RFLNA, RFNG, RGS12, SEMA6D, SERPINF1, SGSM2, SLC35B3, SLC35E2B, SLC9A8, SPATA13, SYNJ2, SYVN1, TAGLN2, TCEAL1, TCTN1, THAP8, TMEM115, TMEM132A, TNS1, TP53I3, TRO, TSKU, TWIST1, TYK2, ULK1, VEGFB, VTN, ZFP36L2, ZNF48, ZNF511-PRAP1, ZNF513, ZNF664, ZNF704

Column: 44318_2024_213_MOESM4_ESM.xlsx-S4_vs_S0-Unnamed_3
Genes (145): ACACA, ACER2, ADAMTS8, AP1M2, APOBEC3C, ARMCX2, ASPM, ATAD5, ATF7IP, AUNIP, BARD1, BCCIP, BCOR, C11orf98, C18orf54, C21orf91, CCBE1, CCNG1, CD200, CDC7, CENPW, CHIC1, CHML, CKAP5, CLIC4, CLMP, CLSPN, CWF19L2, DBT, DDIAS, DDX21, DEPDC1, DKC1, ECT2, EIF4A1, EIF4A2, EIF5B, ELK4, ELOVL6, EPHX3, ESF1, ESRP1, EXOC2, FANCB, GGCT, GINS4, GNL3, GNPNAT1, HLA-DOA, HMGB3, HSPA14, HSPA4, HSPD1, ITGA6, ITGB5, JMJD1C, KCTD14, KIF18A, KIZ, KPNA2, LARP4, LARS1, LONRF1, MACC1, MASTL, MBTD1, MCM3, METTL16, MIS18BP1, MMP16, MRPL18, MRPS30, MT-ATP8, MT-CO3, MT-ND4, NAA25, NAA50, NASP, NCAPD2, NEMP1, NLGN4X, NOLC1, NUSAP1, OGA, PALB2, PCNX2, PDPN, PDZD4, PLPP1, PODXL, POU2F2, PRKX, PTAR1, PTMA, PTPN4, PWWP2A, QSER1, RBPMS, RHNO1, RUMY4, SAV1, SCNN1A, SEMA6A, SET, SF3A3, SHFL, SINHCAF, SIX4, SKA3, SLFN5, SMC4, SMS, SNRPC, SP4, SPRY4, SS18L2, TARS2, TCF7L1, TGS1, TICRR, TMEM52, TOP2A, TTC9, TTK, TXLNG, UBE2G1, UBE2K, USP13, VSIG10, VSNL1, XRCC6, YBEY, ZFC3H1, ZNF100, ZNF14, ZNF217, ZNF22, ZNF253, ZNF281, ZNF397, ZNF398, ZNF525, ZNF613, ZNF714, ZNF770

Column: 44318_2024_213_MOESM4_ESM.xlsx-S6_vs_S0-Dataset_EV2_e_Differentially_methylated_and_differentially_expressed_transcripts_at_S6_vs_S0_FDR_0_1_and_FC_2_or_FC_-2
Genes (32): ADGRF4, AHNAK, APC2, APOB, ASXL1, FILIP1L, FOXA1, FOXA2, GATA6, GCNT3, GOLGA8A, GOLGA8B, HABP2, HMGCS2, HNF1A, HNF4A, IHH, LRP2, LRRN3, MNX1, NR2F1, PAG1, PLCE1, POU4F1, RARB, RGS12, SLC40A1, SOX1, TBX3, TGFB3, ZFHX3, ZFP41

Column: 44318_2024_213_MOESM4_ESM.xlsx-S6_vs_S0-Unnamed_2
Genes (48): AFP, AMOTL2, ASXL1, BMF, BTG2, CCND1, CDH2, CHST3, DDIT4, DSP, DUSP5, ECE1, EFNB2, EFS, ELF1, FAM171A2, FAM53B, FGB, FOXP4, GATA4, GCNT1, GOLGA8A, IRF2BP2, IRS1, JUND, LAMC1, MGAT3, MMP14, NBPF10, NBPF15, NBPF26, NFKBIA, NUMA1, P4HB, PARM1, PFKFB3, PLK2, PPP1R9B, PTPRF, RAB11FIP1, RNF40, RTL6, SLC46A1, TRIL, TYK2, VTN, ZFP36L2, ZNF664

Column: 44318_2024_213_MOESM4_ESM.xlsx-S6_vs_S0-Unnamed_3
Genes (85): AARS1, AEBP2, AIF1L, ARRB1, ASPM, ATF7IP, AURKA, BCCIP, C1GALT1, CASC3, CCNG1, CEBPZ, CECR2, CENPF, CHAF1A, CHML, DESI2, DHX29, DHX33, EIF2S2, FLVCR1, FOXM1, GNPNAT1, HMGB3, HNRNPAB, HSP90AA1, IPO7, ITGA6, ITGB5, JMJD1C, KIF4A, KPNA2, LARS2, MCM3, METTL16, MRPL50, MTF2, NASP, NOP56, NSUN2, NUDT15, NUFIP2, PAK1, PARP1, PCDH18, PDPN, PLCL2, PLK4, PPIG, PSMB6, PSRC1, PTAR1, RCC2, RFWD3, RUMY2, RUMY3, RUMY4, SALL4, SCO1, SEMA6A, SERBP1, SLC39A14, SLC7A5, SOCS4, SPAG5, SRFBP1, TAF1D, TBCE, TEAD4, TOP2A, TRIM24, TRMT5, TSLIG3A, TSR1, TXLNG, UBE2G1, UBE2K, UMPS, USP32, UTP18, UTP3, WDR43, XRCC6, ZNF302, ZNF525

Column: 44318_2024_213_MOESM4_ESM.xlsx-S6_vs_S3-Dataset_EV2_f_Differentially_methylated_and_differentially_expressed_transcripts_at_S6_vs_S3_FDR_0_1_and_FC_2_or_FC_-2
Genes (91): AASS, ACADVL, ACLY, ADARB1, AGBL5, AGPAT3, AGTPBP1, AHNAK, ANKRD10, APBA2, APC2, APOB, ARHGAP32, ARID3B, ASXL1, BCAR1, BLTP1, BRD3, C17orf100, CDX2, CHP1, CNOT1, DDX3X, DDX56, DMXL2, DNPEP, DSG2, ENO2, ERAL1, EXOC3, FAM110B, FILIP1L, FNDC3A, FOCAD, FOXA1, FOXA2, GATA4, GATA6, GCNT3, GNPAT, HABP2, HNF1B, HNF4A, IHH, KMT2E, KPNA6, LRP2, MACF1, MCM3AP, MID1, MNX1, MROH1, MTG1, MTMR1, NCOR1, NEK9, NR2F1, NR6A1, NSD2, OPRK1, PA2G4, PGCKA1, PILRB, PLCE1, PLEKHA6, POU3F2, PTPN13, RAD23B, RARB, RBM17, SCD5, SLC40A1, SLC50A1, SUGP2, SUPT7L, TARBP2, TATDN2, TBX3, TEAD2, TGFB3, TM9SF4, TMEM129, TNPO1, TUBGCP6, WDR90, WNK1, ZFHX3, ZFP41, ZNF182, ZNF618, ZSWIM7

Column: 44318_2024_213_MOESM4_ESM.xlsx-S6_vs_S3-Unnamed_1
Genes (9): AASS, AGTPBP1, ANKRD10, ARID3B, CNOT1, ERAL1, NR6A1, PA2G4, TNPO1

Column: 44318_2024_213_MOESM4_ESM.xlsx-S6_vs_S3-Unnamed_2
Genes (100): AFP, ALPK3, ARMCX3, ASXL1, B4GAT1, BCAM, BTG2, C2orf72, C5orf15, CACHD1, CCNL2, CD276, CEMIP2, CEP89, CERK, CHST3, CSRNP2, CTNNBIP1, CYTH2, DAB2IP, DAPK1, DDIT3, DDIT4, DLG5, DOK1, DSP, DUSP3, DUSP5, ECE1, EFNB2, ENTPD4, EXOC7, FAM168A, FBXL19, FGB, GATA4, GOLGA8A, GOLIM4, GPC6, HYAL2, KIF3B, KMT2B, LAMC1, LRP4, MAGED4, MAGED4B, MAVS, MEGF8, MGAT3, MGAT5, MICALL1, MMP14, MTMR4, NBPF15, NBPF26, NEO1, NFKBIA, NINL, OS9, P4HB, PAF1, PARM1, PBXIP1, PEF1, PEX6, PFKFB3, PI4KB, PLK2, PLOD1, PPP1R15A, PPP1R9B, PRRC2B, PTPRF, REPIN1, RIC8A, RNF40, RTL6, SLC39A7, SLC46A1, SPRED2, SPRING1, ST3GAL1, SZRD1, TERF2IP, TES, TLN1, TMED9, TRIL, TRMT2A, TRO, TYK2, VHL, VPS39, VTN, WDR24, ZBTB4, ZKSCAN1, ZNF48, ZNF592, ZNF664

Column: 44318_2024_213_MOESM4_ESM.xlsx-S6_vs_S3-Unnamed_3
Genes (169): AARS1, AEBP2, AHCTF1, AHCY, AKIRIN1, ANKRD40, ARID3B, ARMC1, ARRB1, ATF7IP, BYSL, CASC3, CCDC117, CCNF, CCNG1, CCT7, CECR2, CENPF, CHAF1A, CKAP5, CLIC4, COIL, CREBL2, CSE1L, DDX21, DDX50, DESI2, DFFA, DHFR, DHX29, EARS2, EFL1, EIF2S2, EIF3A, EIF4A2, EIF5B, ELOVL6, EMG1, ERCC2, FAM222B, FBXO28, FEM1B, FLVCR1, G3BP2, GDI2, GLO1, GNA13, GNPNAT1, HIP1, HMGB3, HNRNPAB, HSP90AA1, HSP90AB1, HSPD1, IPO7, ITGA6, ITGB1, ITGB5, JARID2, KDM4A, KIF1A, KIF2A, KIF4A, KPNA2, LARP1, LARS2, LSG1, LUC7L3, M6PR, MASTL, MAT2A, MCEE, MCM3, MDH2, METTL16, MID1IP1, MKRN1, MRPL10, MRPL50, NASP, NAT10, NCAPD2, NME1-NME2, NOLC1, NOM1, NOP56, NR1D2, NUFIP2, NUP153, NUP50, OGA, PAK1, PARP1, PDCD11, PDPN, PELP1, PGRMC1, PIK3C2A, PLCL2, PNN, PPIG, PPM1G, PRELID1, PRKX, PSMB4, PSMC3, PSMD7, PTAR1, RBMX, RCC1, RCC2, RFC1, RFWD3, RHOQ, RPL37, RUMY3, SCNN1A, SCO1, SEPHS2, SERBP1, SET, SLC1A5, SLC39A14, SLC7A5, SMARCC1, SPAG5, SRP9, SRSF1, STRAP, STX6, SUPT16H, SYNCRIP, TACC3, TAF1D, TBCE, TEAD4, THAP1, THSD8, THUMPD1, TIMCC, TMPO, TOP2A, TRIM24, TRMT5, TSLIG3A, TTC9, TUBB2A, TXLNG, UBE2G1, UBE2K, UBE2L3, UBE2V1, UGT8, UMPS, UQCC1, UTP18, UTP3, VCL, WDFY1, WDR43, XRCC6, ZC3H13, ZCCHC17, ZNF24, ZNF302, ZNF33A, ZNF525, ZNF766, ZNF770

Column: 44318_2024_213_MOESM6_ESM.xlsx-Dataset_EV4-symbol
Genes (682): AARS1, ABCA2, ABCC10, ABCC8, ABHD15, ABI2, ACADVL, ACAP3, ACIN1, ACLY, ACVR1C, ADNP, AFDN, AJM1, AKAP6, AKAP8L, AKAP9, AKT1, ALMS1, ALOX12B, AMDHD2, ANK1, ANKHD1, ANKRD11, ANKRD17, ANKRD36, ANKRD36C, AOPEP, AP1G1, AP3D1, APLP2, ARF5, ARFGAP1, ARFGAP2, ARFRP1, ARGLU1, ARHGAP33, ARHGDIA, ARHGEF10L, ARID1A, ARID3A, ARIH2, ARL6IP1, ARMH4, ARPP19, ARRDC1, ARVCF, ASB16, ASCL2, ASH1L, ASXL1, ASXL3, ATN1, ATP2A2, ATP2A3, ATP5F1B, ATP6AP2, ATP6V0A1, ATP6V0C, ATP9A, ATRX, ATXN2L, BACE1, BAZ1B, BAZ2B, BCAR1, BPTF, BRF1, BRICD5, BRSK2, BSG, BSN, BTAF1, BUD23, C21orf58, C2orf42, C8orf82, CACFD1, CACNA1C, CACNA1H, CADM1, CADPS, CALM1, CALR, CAND2, CANX, CAPN15, CARHSP1, CASR, CATSPERT, CBFA2T2, CC2D1B, CCAR1, CCDC183, CCNF, CCNL2, CCSER1, CD151, CD63, CDC25B, CDC37, CDHR2, CDK10, CDK14, CDK16, CDK5RAP2, CDK5RAP3, CELF3, CELF4, CELSR3, CEP164, CEP170B, CEP44, CERKL, CERS2, CHD4, CHD6, CHD7, CHD8, CHD9, CHGB, CHKB, CHTF18, CIC, CIRBP, CLCN6, CLCN7, CLK1, CLU, CMIP, CNOT1, CNTN1, COX7C, CPE, CPNE1, CPSF1, CREBZF, CRTC1, CRYBA2, CTBP1, DBNL, DDRGK1, DDX17, DDX5, DHCR24, DHCR7, DHFR, DHPS, DHX15, DIDO1, DLGAP4, DLL4, DMXL2, DNAJC5, DNASE1, DNASE1L2, DNM1, DNMT1, DPP6, DSP, DST, DTX3, DYNC1H1, DYNC1LI2, E2F1, E4F1, ECI1, EDARADD, EEF1A2, EEF1B2, EEF2, EIF1, EIF2B5, EIF2S3, EIF4A2, EIF4G1, EIF4G2, EIF4G3, ELAVL3, EME2, ENO2, EPCAM, ERC1, ERO1B, ERP29, EVL, EXOC4, EXOC7, EXOSC10, FADS2, FAM222A, FAM50A, FANCA, FANCC, FASN, FBRSL1, FDFT1, FDPS, FFAR1, FMC1-LUC7L2, FOXA2, FOXK2, FOXP4, FUS, FUT7, GAD2, GALNS, GAS2L3, GATD1, GDI1, GGT7, GIGYF1, GIPR, GLRX5, GLYR1, GNA11, GNAO1, GNAS, GNAZ, GNL3, GOLGA8A, GON4L, GPR137B, GPS1, GPS2, GPSM1, GRIN3B, GRIPAP1, GSE1, GTF2A1, GTF2I, H2AC8, H2BC9, H4C5, HADH, HDAC2, HECTD4, HELLS, HES6, HMGB2, HMGCS1, HMGN2, HNF1A, HNRNPA0, HNRNPA2B1, HNRNPAB, HNRNPD, HNRNPDL, HNRNPF, HNRNPH1, HNRNPH3, HNRNPL, HNRNPU, HOOK2, HP1BP3, HSP90AA1, HSP90AB1, HSP90B1, HSPA5, HSPA8, HSPA9, ILF3, INPPL1, INS, INS-IGF2, INSM1, INTS11, IPO9, IRF2BP2, IRS1, ISL1, ISYNA1, ITGB1, ITM2B, KANSL2, KCNB2, KCNC3, KCNG3, KCNH6, KCNJ3, KCNK16, KCNK17, KHDC4, KIAA0825, KIDINS220, KIF12, KIF1A, KIF22, KIFC2, KLC1, KMT2A, KMT2C, KMT2D, KPNA4, LAPTM4A, LARP1, LCN12, LDLR, LIME1, LLGL2, LPIN1, LPIN3, LRFN2, LRRC14, LRRC41, LUC7L, LUC7L3, MAB21L4, MACF1, MACROH2A1, MAFB, MAGEL2, MAMDC4, MAN2C1, MANF, MAP1B, MAPK8IP3, MAPRE1, MAT2A, MATCAP1, MAVS, MBD3, MBD6, MCF2L, MCM7, MEIS2, METRN, MGAT4B, MGRN1, MLXIPL, MNX1, MPRIP, MRPL3, MSH6, MSI1, MSLN, MTA1, MTCL2, MTCL3, MTFR1L, MTSS2, MVD, MXRA8, MYH10, MYH14, MYH7B, MYO15B, MYO18A, N4BP2, N4BP2L2, NAP1L1, NBEAL2, NBPF12, NCOA6, NCOR1, NDEL1, NDUFA13, NDUFS5, NELFCD, NEURL1, NFATC2IP, NHSL2, NINL, NISCH, NKTR, NKX2-2, NKX6-1, NOL4, NOL4L, NONO, NOP56, NOP58, NPDC1, NPIPB5, NRXN1, NSD3, NTN3, NUCKS1, NUCLEOLIN, NUMA1, NUP62, OGA, OTUB1, P4HB, PABPC1, PABPC1L, PABPN1, PAK2, PAQR4, PAX6, PCED1A, PCGF3, PCLO, PCM1, PCNT, PCSK1N, PCSK2, PCSK9, PDCD6, PDE8A, PDIA3, PDIA4, PDIA6, PDX1, PGP, PHB2, PHF3, PHLDB2, PIGQ, PILRB, PKD1, PLAGL1, PLAGL2, PLCG1, PLCXD3, PLEKHG3, PLXNB1, PNISR, PNMA3, PNN, POGZ, POTEF, PPIA, PPL, PPP4R3A, PPP6R1, PPP6R3, PRKCSH, PRKDC, PRP4K, PRRC2B, PRRC2C, PRXL2A, PSD, PSD3, PSMA3, PSPC1, PTBP1, PTGR3, PTK7, PTMA, PTOV1, PTPRN, PTPRN2, PUM1, R3HDM4, RAB11B, RAB26, RABGAP1, RABL6, RACK1, RAD21, RAN, RANBP1, RAP1GAP2, RASA4B, RBBP4, RBCK1, RBL1, RBM10, RBM12, RBM14, RBM14-RBM4, RBM15, RBM25, RBM26, RBM33, RBM39, RBM4, RBM5, RBM6, RC3H2, RCN1, REC8, RGL3, RGL4, RHBDD1, RHOT2, RHPN1, RIIAD1, RIMBP2, RIMS2, RNF121, RNF123, RNF224, ROBO1, ROBO2, ROGDI, RPL13A, RPL17-C18orf32, RPL23A, RPL37, RPL7A, RPRD2, RPS11, RPS12, RPS13, RPS25, RPS6KA3, RPS8, RRBP1, RTEL1, RTL1, RUNDC3A, RXRA, SAFB, SAMD5, SC5D, SCAF8, SCD, SCG2, SCG3, SCGN, SCTR, SDF4, SDR39U1, SEPTIN5, SF1, SF3B1, SF3B2, SFPQ, SFSWAP, SGSM2, SH3GL1, SH3PXD2A, SKOR1, SLC16A3, SLC25A29, SLC29A1, SLC2A4RG, SLC2A6, SLC30A8, SLC34A3, SLC35H1, SLC37A4, SLC38A10, SLC39A10, SLC7A2, SLC7A8, SLF2, SLK, SMARCC2, SMC1A, SMC4, SMG1, SNRNP200, SNRNP70, SNRPB, SNRPD2, SNRPD3, SNX32, SNX5, SON, SORCS2, SOX4, SP3, SPDYE2, SPDYE6, SPECC1L, SPEG, SPG7, SPIRE2, SPPL2B, SPTAN1, SRCAP, SREBF1, SREK1, SRRM2, SRRT, SRSF10, SRSF11, SRSF3, SRSF4, SRSF5, SRSF6, SSR1, ST18, STK25, STK4, STMN1, STMN2, STMN3, STRA6, STRN4, STX1A, STXBP1, SUGP2, SYMPK, SYNE2, SYP, TBC1D17, TBC1D24, TCERG1, TCF25, TENM3, THOP1, THTPA, TM7SF2, TMBIM6, TMEM132B, TMEM132D, TMEM196, TMEM200A, TMEM259, TMEM86B, TNPO2, TNRC6A, TOP1, TOP2A, TOX, TPR, TPT1, TRIM28, TRPC4AP, TSC2, TSC22D1, TSHZ1, TSNAXIP1, TSPAN7, TSR1, TTC3, TTI1, TTYH3, TUBA1A, TUT4, TXLNA, TYK2, TYMP, U2AF2, UBA1, UBAP2L, UBB, UBR4, UBXN11, UBXN4, UCHL1, UCKL1, UCMA, UQCRB, USH1C, USP11, USP34, USP9X, VEGFA, VIL1, VLDLR, VPS13A, VPS13B, VPS13C, VPS16, VWA5B2, WDR43, WDR6, WDR74, WDR90, WIPF1, WNK1, XRCC5, YIPF4, YLPM1, YTHDF1, YTHDF2, YWHAQ, ZACN, ZDHHC8, ZFP62, ZFPM1, ZKSCAN1, ZMIZ2, ZNF254, ZNF276, ZNF3, ZNF512B, ZNF513, ZNF516, ZNF518A, ZNF584, ZNF608, ZNF638, ZNF653, ZRANB2, ZSWIM8

Column: 44318_2024_213_MOESM7_ESM.xlsx-DEG_in_METTL14_iKD_beta-like-Unnamed_3
Genes (531): ABCC1, ABHD6, ABL2, ABO, ADA2, ADAMTS12, ADCY8, ADCYAP1R1, ADGRA1, ADH1A, ADRA2A, AEBP1, AGAP6, AGPAT1, AIMP1, AIRE, AJAP1, AK1, AKAP19, ALB, ALDH1A3, ALDH8A1, ALG3, ALPL, AMACR, AMER3, ANKHD1-EIF4EBP3, ANKRD13C, ANO8, ANXA9, APBA2, APC2, APCDD1, APOB, AQP11, ARHGAP25, ARHGEF10L, ARL17A, ARL2, ARPC4-TTLL3, ARSJ, ASB13, ASPHD1, ATE1, ATL1, ATP2B3, ATP6V1F, BACE1, BAG2, BBS9, BCAP29, BCL7A, BDH1, BDNF, BIVM, BMERB1, BORCS6, BRINP2, C15orf61, C17orf100, C1QL1, C4A, C6orf141, C6orf89, CA13, CA2, CACFD1, CACNA2D2, CACUL1, CALCOCO1, CALHM1, CAMTA2, CAPZA2, CARNMT1, CASP2, CASR, CBLC, CBLN1, CCDC102A, CCDC30, CCDC78, CCNA1, CD5, CD93, CDH6, CENPS, CEP20, CEP68, CFAP36, CFAP418, CFAP52, CFAP65, CFC1, CHRNB2, CHST10, CIDEB, CLIC3, CLIP3, CNIH2, CNNM1, CNTNAP3B, CNTROB, COG5, COL25A1, COMTD1, CORO1B, COX19, CPLANE1, CRPPA, CSNK2B, CSTPP1, CUL4A, CWC27, CYFIP1, CYP2C9, CYP2D7, DACT1, DCAF17, DCAF4, DCAF8, DCC, DCTN3, DENND1A, DHX16, DIP2A, DLG5, DMTF1, DMTN, DNAAF5, DNHD1, DOC2B, DOK3, DRC1, DRC3, DSTYK, DUSP14, DUSP8, EBF1, ECEL1, EDC3, EHMT2, ELAC1, ELAVL3, ENHO, ENY2, EPDR1, ERCC8, EXOSC6, F8, FABP7, FAM162A, FAM221A, FAM78B, FBXO22, FBXW12, FGF7, FKBP6, FLCN, FNDC3A, FOXC2, FOXJ1, FOXL2NB, FOXP3, FSD2, FTCD, FUT9, GALM, GALNT4, GALNTL6, GAMT, GCNA, GFRAL, GGNBP2, GID8, GLIS2, GLUD1, GNAZ, GNG3, GNS, GPI, GPKOW, GRB10, GRM4, GRM7, GSTA1, GTF2H2C, GTF2IRD2, GTF3C1, GUCY1A2, H3C6, H4C1, HDGFL3, HEATR1, HGFAC, HLA-DQA1, HLA-DQB1, HMCN2, HNF1A, HNRNPA0, HOMER3, HS3ST6, HSPA1B, HTR1E, HYPK, ICAM2, IFNGR2, IGSF1, IGSF11, IGSF9, IL1RAPL2, IL20RB, INS-IGF2, IPO8, IRF2BP1, IRX1, ISCA2, ISOC2, JAKMIP1, KBTBD11, KCNE4, KCNJ3, KCNK9, KCNT2, KIAA0319, KIFAP3, KIRREL3, KLF13, KLHL36, KLRG2, LAMA3, LARGE2, LAS1L, LAX1, LBH, LCN15, LEAP2, LEFTY1, LGR6, LIG4, LIMS2, LNPK, LONP1, LPCAT1, LRRC10B, LRRC37A2, LRRC37A3, LRRC63, LSG1, LSM10, LYNX1, MADCAM1, MAF, MAGEL2, MANEAL, MAP3K5, MAPK12, MARCHF8, MDGA2, MDH1B, MED14, MGAM, MLKL, MME, MN1, MORC2, MPP2, MRPS30, MSRB3, MSX1, MTFP1, MTG2, MTMR4, MTMR7, MUC13, MUC2, MUCL3, MXD4, MYH8, MZT2B, NAA30, NBEA, NDE1, NDFIP1, NDUFA6, NEUROG3, NICOL1, NKX6-3, NOMO2, NOP53, NPRL2, NPTXR, NR2C2AP, NRIP1, NRP2, NSF, NUTM2A, NXPE3, OR4D1, OVCA2, OXLD1, OXNAD1, P2RY4, PACS2, PADI1, PAGR1, PAIP1, PARD6A, PATZ1, PBLD, PCDH12, PCDH8, PCDHA3, PCDHA9, PCDHB11, PCDHGA2, PCDHGB4, PCSK1, PCYT2, PDE11A, PDE4C, PDLIM4, PDXK, PDZD4, PDZK1, PELI3, PFKFB1, PGM1, PHACTR3, PHC3, PHYHIP, PIERCE2, PIH1D2, PIK3C2G, PIK3R5, PINLYP, PKDCC, PKHD1, PLB1, PLCH2, PLCL1, PLGRKT, PLOD2, PLPPR4, PLXNA2, PMS1, PNMA2, PNPLA3, POLE2, POLR2B, PPM1E, PPP1R11, PPP1R18, PRKAR2A, PROKR2, PRPF31, PRPF8, PRPS2, PRRC2A, PSD3, PSKH1, PSPH, PTCH2, PTEN, PTPA, PTPRN2, PUF60, PYCARD, RAB11FIP3, RAB3C, RABEPK, RANBP6, RARS2, RASA4, RASIP1, RBM23, RELL2, RGPD1, RGPD5, RGS14, RGS7, RGS9, RIMS4, RINL, RIPPLY2, RNF122, ROBO2, RPL36A, RPRD2, RPRM, RPS18, RPUSD4, RTEL1, RTL1, RTL10, RTL6, RXRB, SALL3, SBK2, SCG5, SCN7A, SCUBE2, SDCCAG8, SDK2, SEC11C, SELENOT, SENP2, SEPTIN3, SEPTIN5, SERINC3, SERPINA1, SERPINA10, SERPINA3, SERPINB10, SERPINF2, SERPINH1, SIGLEC16, SIK2, SINHCAF, SLC15A2, SLC25A20, SLC25A42, SLC25A53, SLC35F1, SLC35F3, SLC39A4, SLC4A5, SLC52A2, SLC66A1, SLC68A1, SLFNL1, SLITRK1, SMIM10L1, SMIM24, SMIM3, SMIM32, SMN2, SMOX, SMPD3, SMYD1, SNAP25, SNTA1, SNURF, SNX12, SNX14, SNX20, SOWAHA, SOX3, SPACA9, SPIB, SPICE1, SPIRE1, SPOCD1, SPRY1, SPTSSA, SQLE, SRGAP3, SSTR1, SSTR2, SSX2IP, ST3GAL2, STBD1, STMN2, STON1-GTF2A1L, SUMO4, SYN2, SYNDIG1, TARDBP, TAS2R14, TAS2R43, TBCB, TBCEL-TECTA, TCEAL5, TCP11X1, TFDP1, TFIP11, TJP1, TLCD2, TLK2, TMEM14A, TMEM184C, TMEM200A, TMEM208, TMEM212, TMEM220, TMEM79, TMEM86A, TMSB4Y, TMX2, TNNI1, TP53INP1, TRIM21, TRPM6, TSNAX, TSPAN5, TST, TTN, TUBB3, UBE2D2, UGT2B15, UQCRQ, USH1C, USHBP1, VAMP5, VOPP1, VRK1, VSIG1, VSTM2A, VWA5B1, WFDC1, WHR1, XIRP1, XKR9, XPC, ZACN, ZBTB38, ZC2HC1B, ZGLP1, ZNF157, ZNF200, ZNF485, ZNF572, ZNF620, ZNF623, ZNF668, ZNF669, ZNF688, ZNF711, ZNF775, ZNF844, ZNHIT6, ZXDC
